Gene lists read by software from the paper's tables and supplementary files (Rummagene). Names were converted to human gene symbols, whatever the organism studied; row order is not kept.

Genes (12): ADAMTS6, AMIGO2, C1QTNF6, FSTL3, LFNG, LHX1, MFAP2, MMP10, PDZK1, SULF2, VEGFC, WNT7A
Column: oncotarget-08-61786.nxml--Unnamed_1
Caption: Unsupervised hierarchical clustering for the **2**  Candidate genes identified by cDNA microarray as predictive of recurrenceGene symbolLOC100506377SLITRK6TGFBIFAM176ALOC375295COL5A1FADS3PRSS23FAPIL31RAFZD2LAMA3

Genes (10): COL5A1, EVA1A, FADS3, FAP, FZD2, IL31RA, LAMA3, PRSS23, SLITRK6, TGFBI
Column: oncotarget-08-61786.nxml--Unnamed_4

Paper: PMC5617464
